Source: Rummagene, which extracts columns of genes from supplementary tables. Genes are given as human symbols even where the study used another organism, and not in the table's order.

Genes (85): RAB4A, KLK8, ANKRD45, CST6, TEKTL1, FPGT, DDB2, DRD1, TGIF1, GPR75, ARHGAP32, FPGT-TNNI3K, DPP6, COL3A1, AGPAT3, GPR75-ASB3, CD70, TFR2, LTB4R, ANXA1, DPPA2, PON3, UHRF2, F3, CRISP2, PLD6, DAZL, H3C11, RHOD, SPATS1, PAPOLB, CT45A1, MOBP, ASTL, H3C6, PON1, H4C6, ELAVL4, FAM217A, LRRIQ3, ADGRB1, TDRD6, CMTM2, DMGDH, ADAM30, CATSPERT, AREG, TMPRSS12, SLFN12, ACOT11, P2RY6, LVRN, PPP1R2B, IRS4, OR10X1, BHMT2, GLIPR1L2, ARHGEF4, ZNF132, HOXD11, SLC1A6, TCL1A, NKX6-2, DTX1, HOXC13, MAP10, LPAR1, FAM24B, HSF5, TBXA2R, TDRD5, GPR25, CRYGD, ADAM32, VPS13D, HMHB1, CIDEB, SYCP3, AGBL4, CAPS2, ARRB2, LYNX1, TDRD1, GON4L, TF
Column: mmc4.xlsx-Fig_S4D_121-Peak_id
Caption: these 477 regions were enriched in HERVs, LTRs, and LINE elements (Figure S4A and **Table S3**)  Table S3. Description of Elements, Related to Figure 4

Genes (13): ZNF556, FAAH, DNASE1, ZNF540, ZNF560, TLR7, TRPV2, ZNF835, ZNF728, RNF212, TARM1, ZSCAN18, ZNF98
Column: mmc4.xlsx-Fig_S4D_23-Peak_id
Caption: these 477 regions were enriched in HERVs, LTRs, and LINE elements (Figure S4A and **Table S3**)  Table S3. Description of Elements, Related to Figure 4

Paper: PMC5768987
